Paper: PMC5031438 (part 2 of 2)
Source: Rummagene, which extracts columns of genes from supplementary tables. Genes are given as human symbols even where the study used another organism, and not in the table's order.

Column: pone.0161946.s014.xlsx-arcFileMAP_MAA_TJ-Unnamed_4
Genes (326): ITPR2 HLA-DMB IL22RA1 SCNN1A IKBKB PRKCD F9 KIR2DL5A JUN IGF1 CHUK RHOA PPARA PLCD1 ROBO2 PARD6B MYL12A C3AR1 MAPKAPK3 F2R SEL1L MAP2K7 CNTFR NCF4 PAK3 ABLIM2 CPT1A JAK1 TUBA1A ATP1B3 CXCL8 CALML5 ABLIM3 SOS1 RAC1 SAR1A MYH9 VAV3 FGB FYN IL6R GNAI1 PATJ L1CAM PPP1R12A IL12RB1 RPS6KB2 EPHA3 TJP1 LHCGR ARPC2 RAPGEF3 SEC61B ADCY4 SEC62 F7 DIAPH3 SLC2A4 IRAK1 CASP8 TP53 FXYD4 TLR4 CLDN2 NECTIN3 CREB3L3 CALM1 TRADD MAP3K5 PFN1 CNTNAP2 CTNNB1 PTK2B CLDN5 MYLK MAPK9 STX4 PIP4K2A CCND2 ARPC4 VCAM1 PIK3CA THBD PLAU CCR6 GNAS SEC61A1 SESN1 HSP90B1 C3 RAF1 ARHGAP35 MYH14 NECTIN2 F2 NECTIN1 JAK2 SEC61G GHR CLDN7 SRC PXN CCND3 ITGB2 EDA2R BDKRB1 SDC1 CASP9 GNA11 ATP1B4 ITPR3 RIPK2 SIAH1 PDK1 ACTN4 BCAP31 SIGLEC1 MYL11 TICAM1 IGSF5 TUBB CCR2 STAT1 CAV3 CFL2 IL10RB PLG SESN2 NFKBIB AKT3 SEC24C IRF3 ARF6 NLRP3 BLNK MPDZ NRCAM SEC24A RNF5 IL12A ARHGEF6 PIK3R5 LCK LEPR PCK2 BAD CDC42 INPP1 AFDN ACTN2 WASF1 KRAS MC1R RIGI ESAM JAM3 KDR CAMK2G ARHGEF1 IL21R ATP1A2 PRLR DYNC1LI1 NOTCH2 IFNB1 BCL2L1 IFNAR2 ACTN3 IL6 SV2A IL12B TLN1 PLPP3 IL1B PAK5 MYL2 CCR3 PRKCB PPP2CB CXCR6 MAPK14 CCR5 IL2RA PIK3R3 IFNAR1 PRKAB1 SEC63 ARHGEF12 GP9 TRAF2 IFNGR2 IL15RA CX3CR1 CCR4 LIMK1 CASK IL10RA OCLN PLCG1 CD226 MYL7 ITGB7 NPLOC4 NOS2 PRKAA2 NCF1 MAGI3 TNF ACTB SELPLG PAK1 CDKN1A GRB2 CXCL10 ACSL3 RYR3 EZR MITF NEDD4L CD2 MYL9 INHBB CLDN1 PIM1 RPS6KB1 PRKAG2 SIPA1 CXCL9 PFN2 CPT1B PLA2G10 PAK2 LIMK2 PROS1 CXCR2 ACSL5 CD22 PIK3CB PSME2 RAPGEF1 CKAP4 DNAJA1 RASGRF1 NFKB1 ITGB1 STING1 MTOR PARD3 PLCB4 IL4R CLDN3 JAM2 EPOR ARHGEF7 DAG1 DDIT3 SYK PIP5K1A TGFB2 CLDN6 TYK2 DNAJC10 MADCAM1 GNA12 GIT1 MYLK2 IL2RG MAPK8 TJP3 TYROBP FCGR3A CAMK2D PRKCG RAC3 MAGI2 MAP3K7 BTK PTK2 EPHA5 CASP1 TUBA4A PRKACB IFNLR1 PLCB3 MAVS CAMKK1 WASF2 PTGS2 TJP2 VCP GSK3B RND1 SRGAP2 CCR9 F11R CARD9 VCL PIK3R1 PIK3C3 ACTG1 NOD1 DVL3 GNAO1 IL13RA1 FSHR TEC MYH1 FGG CD44 NFAT5 IKBKG SRGAP3 TGFBR1 MAPK12 IGFBP3 YBX3 BRAF PRKCA IQGAP3 BMP7 EDAR CD86 SEC23A CSF1R SEC61A2 DVL2

Column: pone.0161946.s011.xlsx-Gene_Ontology_Gene_Bayesian_Sco-S9_Table_List_of_all_mechanistic_genes_found_for_all_GO_categories_for_the_MAP_infected_host_condition
Caption: the MAP and MAA conditions, respectively. The GO gene DBGGA Z-Scores are provided in **S9**  List of all mechanistic genes (DBGGA |zscore| ≥ 2.24) found for all GO categories for the MAP infected host condition.(XLSX)  Click here for additional data file
Genes (2294): MYO1B MRPL23 FNBP1 PSD4 RPS16 CYP27C1 PLEKHA8 DYNC2I1 KIAA0586 RTKN2 SLC71A1 ATPAF1 UBE2M CDK4 LCE5A FOXL2 AKR1B1 PINX1 PRPSAP1 TTC5 MATN2 MGLL RALGPS1 SLN CCL25 ACR INPP1 RGS3 PRDM6 PTDSS1 H2AC6 RPL32 GNL3L AKAP8L MRPL17 ERI1 PTMA ADGRL4 CPE SLC25A25 KDR SLC33A2 FANCD2 HINT3 CRADD FUBP1 DUSP14 FITM1 HNRNPF XYLB CHCHD6 IL4 LMBRD1 SNX3 MYC ERGIC2 MB SERPINF1 NDUFC1 DYNC1LI2 ASPSCR1 PKIA LTB4R ELOVL5 JAM3 MTMR9 MLXIP HPN EBP SPSB3 LSP1 PIH1D1 ARHGAP23 SLC7A5 POLG RALGPS2 CKS2 CBX1 FANCF LEMD3 F10 SLC35B3 FBXL20 LAMB1 PSMD12 FEM1A NDUFA10 AHSP MMACHC VMA22 PARL HMGCR GAB1 SMYD3 LARP1 GLRX3 MACF1 TBC1D4 THEM4 UBB SUCLA2 AGPAT5 COL5A3 ARHGEF9 PGF ALAS2 GRHPR KCTD14 SFMBT1 FGL2 DDX50 PAK2 ANGPTL6 PLA2G4A CIRBP ARHGEF25 HSPE1 SBSPON IMMP1L CDC25C PRMT1 CISH ACVR1 FUCA1 HSD17B14 LONP1 POLR3K JAGN1 HDGFL2 MYD88 PPP3CA NR2C2AP GPX3 MYH14 DVL3 TCFL5 KLK10 KLC4 SLC27A2 SOCS1 DHRS4 ZNF207 AP5Z1 ARHGAP27 PPP1CA LRRC4B DDR2 INPP4A KCNMA1 H2BC21 SH2D4A STON1 UBA3 DBN1 GPLD1 PLCB4 HSD17B1 CYB5D2 YLPM1 CREM ALKBH1 PCMT1 DSCAML1 ABCB10 ASXL1 ARSA PABPN1 POFUT1 SQLE CLSTN1 ASMT NDUFA13 PXMP4 MAP2K6 CBS BCO2 PHTF1 PTPN5 PDCD11 CBLN1 CYB561D2 RACGAP1 VPS72 TIAM1 AAMP PRKDC KIF5A RIT1 FYRD1 KIF4A COL27A1 PLCE1 GPR27 TSHZ3 HINFP MLKL IFIT2 MGP KIF16B RPL31 RAB24 FGA CSNK2B TBC1D14 AIF1 STXBP1 PFDN5 MYO9B RBAK COPS7A DNASE1L3 CAMK2A S100A13 PSMA5 XXYLT1 SFXN4 PTP4A1 MZF1 PSMD10 MYBPC1 CAND1 PTK7 POLH PPP4R1 MRPL51 SEMA6D ARAP1 PCYOX1L SNX24 TMEM208 ART5 GNB3 MAZ PLAC8 ANXA2 CAPN3 BACE1 PSMB5 TRERF1 MPZL2 MAP3K11 TARS1 DAB2IP UACA S100A9 SLC1A5 GJA9 AQP4 SDSL RGMB RAB3B MOV10 LIPF RPLP0 KCNE2 SNRPB ACSS1 ARAP2 CAPRIN1 RGL2 ACBD4 UFC1 STK39 KIF5B NAPG PARK7 UCKL1 FABP4 HACD3 PDHB GMPPB IGSF10 STX18 PRDX3 PTPRG LSM14B COX14 PEX16 SNCAIP ANKS3 DEDD2 HDAC7 ALB FBLN5 ABTB2 ECHDC2 PRPH LIMS2 GHRL C4A ILF3 CBX2 CSNK1G3 PPOX EXO1 CLASP2 SYPL1 PUM3 NUP93 PRC1 ZC3H11A MCC UROC1 FAP NPBWR2 PDCD2L TGM2 PPP1CB CSF3 RALA ROCK2 RAB15 PSPH KATNB1 TTC3 AGR2 PAX9 RAB11FIP5 TRIM38 ELAVL3 OSBPL9 CD72 LAD1 PELI1 RTN4 TCF7L1 MUC1 ZNF358 WDSUB1 KCTD6 NDUFA9 FXN TFE3 BPHL ATG4A ANXA1 YIPF5 PDE8B PPM1A APLN GSN GLP1R ANGPT1 SLC46A2 THBS1 GFAP DPH3 GLS CDC42 CD163 ZDHHC21 RPS14 PCNP ADAM12 CD1B PTPN12 BCAS2 PGRMC2 CDC50B SIX1 BIN3 GOT1 GDI1 GTF2A1 TOP3A POLG2 POLR3C ATIC ESRRA IFT88 PLB1 POLR2E CAMP MRPL44 DDX56 WDR44 ANKRD17 ST8SIA4 BLCAP SGK2 CXXC4 HDAC3 LUC7L2 NPM1 ADGRA3 PRIM2 TP53BP2 TTC32 COX7A2 NLRC3 PPP1R13L COL12A1 NDUFB9 COPA SLC11A1 PAIP2 WDR1 IL1B PGS1 PPTC7 HAPLN3 PLCD1 PPP2R5C SPR STK3 SEC61A2 GMFB ELAVL1 ITGA3 JMJD6 BBS2 GNG3 METTL2B TGFBR1 EMILIN2 METTL16 PHPT1 SLC20A1 SMOX KCTD21 SHPRH STAT5B MTHFD2 AGTPBP1 COLEC12 MAP1B MAP2K7 NFIX SLC24A1 ARFRP1 SLC25A14 SLC17A5 AGL FAM107A APOO CHGA PPP1R12A PRDX5 UBE2R2 GAA CREBZF ZBTB17 CALCB RPS13 SFN ADAR RFX4 MAPK10 CDC20 CNGB1 OPLAH RPAP1 HAVCR1 NDUFS6 ARRB2 MAD1L1 IL1R2 SGTA ADPRS THAP9 ABCB8 DAD1 COX11 SERTAD1 PGM3 DCAF5 IQCB1 TGFB1I1 SENP6 AFP RPE LPCAT1 MAPK4 ZBTB38 OSGIN2 DDI2 PRPF39 CAT PCF11 ECI1 RPS8 TXNL4A ATRN TMEM37 MLF2 LRRFIP2 IL18RAP YIF1A CPT1C GCN1 ISCA1 BCL2L12 CDH22 S100A7 FGG PALM2AKAP2 CCL4 MSRB2 FLT3 MYL6B RIMKLA CTSL IRF3 TTC21B NAP1L5 SLC26A4 COL8A1 ACP4 ATP5MC3 CD5L RSU1 IL4R NUFIP1 GNAQ SLC43A1 SLC25A38 XIRP2 ARHGEF19 CA2 ARSL HMGCL SIRT5 HOXA6 SCARF2 LUC7L XYLT2 CD109 BICD2 NUP107 YPEL1 DMD TYR CD38 CPA1 HUS1 TSPYL2 SALL2 TOMM34 MYOC GNGT2 RHAG F2 BIVM CNTNAP2 HOMEZ ATP2A2 DPYSL5 SLC25A28 FOXO3 IQGAP3 IRF1 ADORA1 ADAM11 CLN8 CNIH1 ARHGEF6 VIM CAPZA1 BCAP29 SLC9B1 ATP5F1B CDK17 CYP2U1 CLCN5 TRIM33 SLC4A11 CEP290 PIAS1 MPZL1 CDO1 RNASET2 MRPS33 TRAK2 WDR33 NDFIP1 EXOG SUPT5H LRRC8A GIT1 ELN KCNH1 RASGRF1 TPPP POC1B UMOD NFASC PPT2 GLG1 PI4K2A RPL4 IL2 PRSS23 NAA38 ANP32A NUDCD2 FMR1 GP5 EPHX2 MARK4 MTMR3 RAP1B ZC4H2 NUCLEOLIN TNP1 GLB1L BEST2 FOXP2 RNF123 FECH CLDN16 RASL11A FKBP1A KCTD2 HNRNPU GTF2I SGCA HSDL1 ERRFI1 P4HB DNAJC10 PLA2G10 DNAJC21 MYL7 FGF2 TXNDC5 NUDT9 OXNAD1 RTN4RL2 ABCB4 NNT ADI1 ARL15 BTF3 ADA TTYH2 SHROOM2 NBR1 TEC PLLP PLA2R1 PCK2 HMX2 KRTDAP ATP2A1 USP48 MOB3C ABCC6 BANP DICER1 PGD TMEM192 FRY PPID LMO7 FGF13 EXOSC9 TFEB ASIC3 REXO2 ATP2B4 DMPK ADD1 DAB2 CDK1 HRAS THOC5 MYOG HIC2 CCN2 CSPG5 HHIP BTBD1 APLP2 THBS2 GART ALYREF SMARCA4 SORD TMSB10 MRPL30 CACNB2 GJA4 MAPK9 CD14 PITPNC1 EMX1 GYG2 KAT7 ALG9 GPRC5C JCAD STK35 BCS1L PPP1R16B HSPB1 DYNLRB1 ADH6 ASB1 TUBGCP6 TNFRSF18 PDE6A CALML4 NME3 NUPR1 CNP RASA1 RPE65 LIM2 FOXRED2 CLTB CXCL11 SLCO3A1 PARD3 ADAMTS10 MRPL52 TPM2 RAD9A TLN1 EGR2 OSBPL6 MIF PTPN23 GAS1 SAA4 DAZAP2 ATP2B3 MEGF8 SLC4A1 MAP4K5 SNRPB2 SYP POU1F1 S100A16 SOAT2 RPL13A CADM1 XBP1 RBFOX2 ABCD3 NIF3L1 TRAF6 GTF2H3 NECAB2 KRT15 TNNI2 MAP4K3 IQSEC1 PIP5K1C FANCE MIGA2 TSPAN17 HNRNPC PANK3 NOG KIF1A FOS KRR1 LRP8 GPCPD1 SH3GLB1 SERPINB8 IHH MFF KRT14 TRIM13 VPS33B RBMS2 SDHC CISD2 SRI SESN1 HFM1 SCAF4 GAS6 LAMB2 SCN5A MIA2 CFD RNASEH2A ABHD6 CCL20 XPA SLC25A12 NR2E3 RIPK1 FBLN2 RHOBTB1 TAL1 FDX1 AKR1D1 ADAMTS2 DCAF15 LPA TOR1A TIMP3 WNT7A DDX5 ST8SIA3 TADA2A S100G SLC25A15 SNX29 RPN1 JAK1 SCRN1 HNRNPA1L2 ESPN PPP2R1B DGCR2 ATP6AP2 DAXX MECOM CHRNA5 CLEC2D CNPPD1 PPP6R2 EIF3K RCAN1 AHSA1 SLC18A3 SPON1 AGER MICAL3 ALDOA IDH3A EIF3I AKAP3 EVI5 SLC37A4 LNX1 VPS16 POLB MPPED2 ELOVL2 SLC35A4 FNTA KCNJ8 ATP6V0C DDX3X CCNA1 PPP1R15B KCNJ1 CENPI RDX FGD5 SCOC CDK5RAP1 FGFR2 PGA5 SPARC GHITM MSMO1 OAZ1 KCNJ2 SYNPO MMAA LIPE DDX41 CCPG1 EEF1A2 TWSG1 SUMO1 SGO1 ATP5PF OXCT1 COL6A6 ZBTB40 USP2 SF3B1 RPS3A UPK3B IFT20 ATP1B2 CH25H SNAPC3 SSR2 SPAG1 GCA TMEM158 TRIM72 NCAN TIMP1 PDSS1 P2RY14 MRPS35 INSIG2 NXT1 SDC4 ABRAXAS2 MLLT1 DIMT1 POLR3F SPATA20 PIGQ FBXL7 THBS3 ERBB4 PRUNE2 PPIA OSMR SGO2 TFIP11 HAUS1 TIPE2 CEBPB DUSP11 SLC25A16 CGGBP1 BNIP3 TMEM216 HEYL YKT6 CTBP1 FSTL3 MYH11 POGLUT2 CARS1 MAEA MAPKAP1 C1QTNF3 VWF ID3 LETM2 DCAF8 IFRD1 DDX39A RPS7 ITGB1 SCIN GKAP1 RPS11 API5 DDX28 DPYS AMBN FKBP9 TGIF1 GNAO1 NDST1 CCZ1 SUMO3 PROP1 OOEP ITPA CNN3 VPS4A DECR1 SYT13 SLC67A1 ATP6V1E1 PDZRN3 EGFL7 MAN2A2 NHERF1 ARL13B DNAJC6 F9 RAB35 TAX1BP3 SERPINA7 TBCD PGRMC1 CYP11A1 CDH3 EIF4E2 WASHC3 NIBAN1 ITGB3 PIK3CA DDX6 ZDHHC16 NUP43 NEDD4L GPR88 TFDP1 ANAPC1 BMP1 NUDC ACO2 CHRNB4 ABCC3 MESD CLCN4 ARSB ZNF689 MDM2 LTA4H SELENON KLHL20 ENAH DCAF17 ZBTB35 LDLR CLCN7 CLDN6 ECT2 EFNA4 DDB1 ACACA DDIT4 ALAD VEGFB ACAT1 SFRP2 TIMM17B PIGP SNRNP200 PPP2R5D ATP1A2 EIF4H EPCAM ACP5 NAA60 PARD6B MYOD1 CETN2 RAD51AP1 EIF3B ANKRD54 FZD3 METTL15 TBC1D17 MTERF2 TOMM6 UBE2Q2 CYB5B SNAPIN ASGR2 AMH DSEL OFD1 ZNHIT1 IVNS1ABP ASCC1 PAK5 MIP SMG9 ASPN PPIB MDM4 IFT43 PER1 RFWD3 PTPRE BCL2L2 SCRN3 PKM OGFOD3 SMG7 FARSA FASN DOCK11 SETMAR MMUT PCMTD1 USP40 SPRED3 LMAN2 SLC9A6 SLC17A7 MEX3C SETD2 TMEM59 APOC2 DRD5 SIT1 CNOT2 WEE1 CNTN1 CDC42BPB FGF10 RPL23 MAP2K2 GCFC2 ATP5PD SLC10A5 TK2 SYVN1 BGN PSD3 CCDC88C SOX13 CX3CL1 NECTIN4 CDC23 TACR2 FKBP4 JUN RPS9 LLGL1 SLAMF1 TRIM35 TFCP2 RTN1 LMAN1 GJB1 NES PLCB3 ACVR2A POMP NFAT5 TNPO3 ACSM1 CD59 TRIM2 ATP1B4 MECR BMP2 MAST3 CENPO FBN2 DIABLO IL18 ACO1 HYAL2 RAB13 S100A4 C1RL LATS2 FXYD1 CCL3 CCM2 CD58 AARS1 POLE4 ZNF274 SFMBT2 MYBPC3 SRSF6 GSTA2 HDDC2 ADRB1 IFNAR1 MIB1 HACL1 SPAST GJB6 EIF4A1 MED22 ST3GAL2 RPS26 PCK1 LMO4 MCEE PRDX4 DND1 PDE8A COG4 CDKN1B SLCO2B1 DNAJA3 BDNF LAGE3 DNASE2 ANKS1A L3MBTL2 CLTA PDK4 ZPR1 SRP68 RBM25 NCAPG2 FN3K MYBPH KCTD13 DOCK8 TMEM165 HNRNPD NUDT5 THOC3 UBE2N SORT1 SLC8A1 SLC44A4 DAP COX10 NTS COX6B1 CIAPIN1 CNMD CPSF6 IDE WNT9A P3H2 FOXB1 CELSR3 BLOC1S4 ATOH8 AMBP UPK2 LITAF RPS6KB1 AGRP SULT1A1 NCOR2 NDUFA1 NCEH1 MME SLC25A21 HOXC4 RIPK2 PKIG CRYBA1 P2RX1 HSD3B1 UST FBXO32 BCL2L1 ARHGEF28 MAGI3 ARL2 RASL12 PAK3 OSTN MEOX2 EIF4G2 SGF29 NUDT21 SV2A SEC13 ABHD4 HPS5 TMEM204 PPIF AAGAB RPS5 SOX4 EXOC3L4 HDLBP MARVELD3 DHX36 ELOC RNMT RXRG ARHGAP25 AMD1 RRP12 SETX DHX38 CD55 MGAT5B MAP1A NAXE CERCAM MPND RPL41 BTN1A1 CBLN4 E2F6 CD68 CHSY1 TPD52L1 DNAJA2 B4GALT7 PARP10 PSMA6 PHF13 GPRASP2 ZCCHC8 CHST3 DNAJB6 MPV17 GYPC PFKL WASF1 SERP2 WNT5B AGA USP46 LRRFIP1 CASQ1 TAF9B CBFA2T3 NUCB2 CCR9 ARPC2 NPC1 SOAT1 IFITM5 CDK2AP1 RHOBTB3 SEMA4F LPIN1 CKAP4 SLC1A4 ZNF143 ARHGAP21 RPS3 MAGI1 UBE2J2 IGFBP1 JDP2 EFHB ADAMTS4 HDAC5 ALX1 G0S2 CHRND YY1 PHACTR4 CCNH LSS CTPS2 PRAF2 UPP1 MUC15 CTXN1 CDK5 ADGRE1 PROS1 RIMS4 ADAMTS1 MESP1 CHODL AGRN RBBP6 FKBPL XK PBX1 SRXN1 CTSC PHYHD1 ADAM28 ANAPC16 DTNBP1 HMG20B KLF2 CWC27 ALDH7A1 FIBP TSC22D1 KLHDC3 ELF1 CRIPT PKIB IRF9 GPN1 CRYGS SYCE2 CDKN1C MAST1 ZFP36 ISYNA1 NPTN SCAMP5 PVALB POLR1A EIF3D TBPL1 SDF2 GPBAR1 RAB3GAP2 DIP2C COL8A2 WDR77 SEC61B HRC ABLIM2 ATP5F1D EIF2B3 SLC41A3 SOX18 SLC15A4 PHB1 TGFB2 PPP4R3B MTMR12 AHR ELAC1 EPS15L1 HNRNPDL TRPV1 L3MBTL3 CHCHD3 FBN3 CECR2 RSPO1 ITGB5 GNA12 ASAP3 ATP2C2 YWHAH ME1 RAPGEF1 CRYAB EAF1 ETV5 PDLIM4 BRD2 YIPF3 PLD3 HSPB7 LENG9 PIP4K2A INSR ICA1 PROCR KIFC1 BICDL1 PHF6 CLASRP CD99L2 BAHCC1 FOXK2 TMC6 MANEAL NDUFS8 DYRK2 TBC1D16 LRBA CARTPT RPL8 INPP5A MRPL15 RNF217 ASB12 TAF9 MEST HPGD CENPM MTMR2 ENOPH1 UBE2L3 GTF3C4 SNX8 ARHGAP35 PTPRM DHTKD1 NT5C3B TSHR RAMP3 LMO1 PANX1 GDF6 ALDH6A1 KERA SETD1A PRSS2 CAMSAP2 EML3 CTPS1 PSMA7 ANKRD10 GATB SCAND1 RPUSD4 MCMBP SYNGR1 TULP2 SNAP25 PARG CSNK1A1 RBM20 ESAM KHDRBS1 TNFAIP6 MYO9A ANAPC5 SFPQ AASDHPPT ITGA2 RPRD1B MEIS1 ARG1 PCYT2 PRMT5 SEMA3F BTG2 SAP30BP DDX17 IL16 ARR3 CYLC1 TMEM119 MYL12A MAP3K20 PCSK2 PFDN1 FN1 SRRM1 PLA2G4B CHRNB1 TUBGCP4 NFYB OPN1SW RAD23B GSR ABHD12 CDH26 UBAC1 TTPA PRKCZ LARP7 NSF GMPR WNT10B COQ8B PMM2 IL1A FAM89B ATXN2 CHD1L TYROBP SC5D PLOD3 SLC39A4 AK8 ACP6 ADRA2A TAT SLC5A2 MLLT11 RIOX2 ASB13 FBXO17 CHMP5 UBXN6 NMT2 PLAU ENC1 CABP4 PON3 CNNM2 PALLD SLC35D2 SSH2 SRGAP3 COPB1 JUP PPIE GRB10 NEIL2 DLC1 GJB5 KRT18 HABP2 KPNA3 PDE6H TM7SF2 ADIPOR2 FGF7 EPAS1 NR4A2 MACROD1 MTG1 MLLT3 NPEPL1 TXNL1 HINT2 BCLAF1 GPR21 PHGDH ANXA4 VDAC1 INTS12 MRPL12 SLC5A3 INF2 AFDN CDK6 SAMD8 TGM1 DEGS1 EXT2 ZNF382 MSH2 MRPS34 SLC25A13 RMDN2 MFAP5 CSTF2 ALDOB PLEKHG2 FLNA STK16 PLCL2 MVB12A ULK2 PIGH TTC8 GATA1 NME7 RANBP9 CTDSPL2 ALDH1B1 PON2 RHOC SNTB1 STX6 PLRG1 TFPI CREB5 PRPF18 LYPD1 TRPC1 IRF2 DLX2 ETFDH KMT5A RAD52 LPIN3 SIKE1 SRSF9 TNNT3 CLIP2 TCF12 FBXW4 ARHGEF40 GSTM1 SHISA2 TJP2 SLC7A9 HOMER1 MC1R PSMC2 YWHAE ATP5MC2 PAFAH1B3 FITM2 GOSR1 GATA2 CREB3L3 GLYAT CYB5A SLC25A48 IL6 BTBD3 GNG12 COMMD6 RFNG USP15 EIF2A NXPH2 SDCCAG8 VIT NAIF1 IMPA2 ISL1 MAP4 AKIP1 ANO8 ESYT2 SEMA5A HMBS NUP188 ZFHX4 SLC11A2 TAF7 ERCC5 VDAC3 NPAS3 PGAM1 ECI2 CD81 BCAN HSP90B1 SART3 DOCK10 CCL8 OSGEPL1 RDH5 TWIST1 CSTF1 GRB7 NNAT UQCRH PDIA6 FSCN2 CCT5 MAGI2 GLRX PSMA4 HOXA11 NAT10 CRIP2 DCTN2 TDRD3 CDK10 COPG2 TRAF2 PLK2 ACAA1 PGK1 PNPLA2 NICN1 NECTIN1 TNP2 EVC ATP5PB PCID2 MYO19 CDK16 GALNT11 ITIH2 USB1 DNAJB4 PLS3 PDK3 MIS18A HIP1R GTF3C1 PLD1 BTG1 SH3BP4 CIAO2B MAP2K4 HSPB3 PSMF1 HMGN1 PRPSAP2 LDHA POFUT2 SFI1 SLC30A5 SLC25A30 DBNDD2 TOX3 LTA DCX CYP26B1 DDX24 RAB5A HMGN3 KIF21A TAF1A MBD4 SOBP CCS BBS12 DMAC2L MYO1C TKT TNFAIP2 IFI35 PRKAR2B OSBPL11 ADRB3 RDH13 SLC22A6 ATP6V1A AP1S2 UCK1 APC FTH1 CELF4 ELF4 SIX2 ZNF503 CYP26C1 ESPL1 NAALADL1 ARPC3 ALMS1 MYL6 SKI CNTRL SPRED2 SUCLG2 LPL FGD2 RAB22A SEMA6A IDH1 YBX3 TLR3 S100A12 SCAMP3 SCP2 TRIP6 BAX LCK ACAN HMGB1 ANTXR2 TNNT2 MAP2K1 POMT1 PEG3 EED MRPS21 GAP43 CTDSP1 PDIA4 CHD6 NSMCE2 GPC3 CCNY LAMC2 CCIN BFSP1 GPM6B MAPK8 GABARAPL1 AKT3 EEF1A1 SOX15 MEPCE RMC1 RTP4 SLC25A27 TLN2 ITPR1 ZNF711 FKBP1B USP28 MAPK6 LRPAP1 PDE1B ERGIC1 RAB9A RPAP2 ZNF77 PREP ZP4 NFS1 MED13L ADIPOR1 CBX6 WFIKKN1 PTCH2 CORO1A PRXL2B SOSTDC1 FGD1 ABCA1 EDF1 MRPL19 ZMYM4 TNFRSF11A STK17A FAU CXCR2 RNF19A GSK3B NUBP2 KNG1 DNPEP BCL2 SH3GL3 CNOT11 KEAP1 SEMA3C AACS PLA2G1B NUP35 DERL1 PHC2 MCTP2 PTPA PPARG DENND2A ACSL5 PRR13 IGHMBP2 TCF7L2 TCEAL1 NFKBIB ABCC9 ZMYND19 BCAM SLC16A2 EPB41L1 GAS7 STK32C ADCY1 GNA11 EFHD2 DXO SLC7A7 ZFPL1 FGB PLPP5 ANKRD13B NOP53 RAB37 OLR1 TAPT1 D2HGDH HAS2 NFKBIA SHQ1 ZBTB21 WDR45 PTPN3 CSF1 ATP5ME NUP153 SART1 CAPN6 NPRL2 CTH DOCK4 SH3BGRL DYNLT1 IL12B LRP5 PRXL2A ZNRF1 MYLIP ANLN APTX RPS6KA4 FLT1 DENND4B SCARF1 RETN SRSF11 PSD TRIM37 ETV3 CHRNE MYO18A NFKB2 IFT46 RAD51B NKIRAS2 RHOF SDHAF2 ATG5 MCUB PRKACB IL7 SS18L1 CCL24 SPCS1 RAB3IP CIDEA DPYSL2 SULF2 RPLP1 RPS6KA2 FOXL1 SRL TDRD7 PTGES3 HNRNPR LIG1 GSTA4 TBL1XR1 CKM PMPCA PLEKHA5 PRMT9 FKBP7 APOC4 SAFB STK11 TIPARP RNF187 NYAP2 RNF126 NMRAL1 MYH9 NRXN3 OPTC KLHL41 SLC8A3 RAB5B WDR48 NUP155 SOD1 UBA2 PPP2R5B SLIT2 NHERF2 MACROH2A2 SEC24A KLHL21 VMA21 RPL22L1 EIF1 MAN2A1 BMP4 MAP3K1 HS3ST3B1 COX5B ADGRE3 DPM2 LANCL2 HOXC11 DCHS1 ABCC5 PHAX CRLF1 TRMT10A OIT3 TFR2 ATP11A ARF5 CMPK1 GP2 TSC22D2 CA11 SLC26A6 BDH2 PYCARD APOH CBR3 PIGR MAP2 NEDD1 NDFIP2 UTP3 ANK2 KANK2 CXCL9 HAX1 PFDN4 TFB1M RNF185 ECE1 ETV4 ESM1 ZBTB7A DNASE1 BCKDHA WDR7 SPN VSNL1 CNKSR1 RFFL CIDEB PRPS2 PTPN1 PCSK1 PPP1R9A CTNNA1 BMPER PFN2 CCNL1 LY96 MYL4 FKBP11 F11 SATB2 MYL2 PDP1 PDPR SYT1 TMEM126B SEC16A GOSR2 EWSR1 NR1D1 RPH3A CHID1 U2AF1 COG1 CTNNB1 ELP3 LINGO1 ILF2 PSME2 AP1G1 WWP2 RRP1B POLE3 ADAMTSL4 UHRF1 MCAT CADPS CNR1 MYL1 CMTM7 DST CES2 SELP CASQ2 TRNAU1AP LMCD1 SLC39A8 IPO13 PNKD FMO1 CXADR TUFM PPM1B QPRT STMN2 GSTK1 PRL ZRANB2 MSTN TMEM181 RHEBL1 VAMP2 ADGRF5 RBMX COX6B2 PLOD2 LDHB IFIH1 GUCY1B1 SIAH1 ARHGEF12 TCP1 RCVRN SSR1 ALCAM SLBP DCTN4 PPARA CD5 PSMC1 PRSS35 DYRK3 SPRY2 HOXA2 COX7C MAPK8IP2 SCG5 SEMA6C CA3 FCAR IFT25 LYVE1 SLC35C1 ANO10 AGPAT2 HEBP2 TEAD4 STRA6 ANXA13 STC1 RPS2 TEX10 FOXP1 CPNE1 MRPL43 EIF4A2 LUC7L3 ERC1 DALRD3 PROK2 ATP2A3 EPB41L3 NID1 PEX11G FABP3 MYO6 DMTN XRRA1 GTF2E1 ATP5PO LHCGR FAM161A SPATA24 SMARCAD1 MGAT4B EMD BIN1 HSPA8 HSD17B11 DYNLL1 CHCHD7 SGCE CERK GNAI3 POLR1D NMD3 TP53INP1 IARS1 CCND3 CYP4F2 GRK2 SNRPD3 TARBP2 LRP4 GPRC5B ACTA1 CYTH3 STXBP5 HAPLN1 MRC2 RECK PDGFC TIMM44 AIF1L PCBD1 EIF4G1 SH2D3C SLC2A4 CILP2 DNAJB11 GUK1 RNF8 AHSG MTRF1 GSTA5 PRKRA ACTR5 KLHL8 NONO SRSF3 HTR6 PDHA1 ISY1 CHMP7 TNFAIP8 EPHX3 FBN1 BRWD1 TMBIM4 FCER2 RANBP10 ZNF367 APOA2 AKAP8 IL17RB DCTPP1 RABGGTA BLMH VTN DLG1 ABHD10 PLXDC1 COMMD7 PYCR2 CAMK2D CHD4 EVPL ECM1 MBP SGK1 TGS1 RMDN1 ITPR3 TRIM39 AVP MRRF SLCO1B3 FOXRED1 PTH HUWE1 SYNM PRELID1 BNIP1 PTBP2 CD52 PPL NEO1 CDC14B CCNDBP1 ELOVL4 CLK2 UBE3C TIMM13 ARHGEF10L TMEM143 SRGN IGF2BP1 ATP6V1H POC1A TMX1 STX1A ST3GAL4 EEF1G AADAT GAPDH NSD3 CNN2 RBMS1 RBM22 TXN BIN2 BOC GLT8D1 NR1H2 FBXL2 UBA1 DHCR24 POLR2I CCR4 MTA3 RPS27A HPRT1 PTPN21 CYB5R1 DSTN CD1E DELE1 FAM162A CSRP3 NUDT11 RTF1 PLP2 MMS19 GM2A PSMD7 GSTZ1 IKBKG NOLC1 NFIC CLU

Column: pone.0161946.s004.xlsx-Filtered_Gene_List-15-Unnamed_1
Caption: which may underlie the persistent and transient natures of host infection, respectively. S1 and **S2**  Complete listing of all Bayesian z-scored genes with variance smoothing and outlier removal for MAA infected host.(XLSX)  Click here for additional data file
Genes (61): KRTCAP3 RIMS1 INPP4A CD3D TRAK1 TMEM125 SLC39A13 MMP14 NCAPG2 EMX1 CLSTN3 ZNF385A FASTK TNC SRGAP2 MYO1C YBX1 AVEN IGFBP2 EIF1AD ITGA3 RAB2A NFATC1 TOMM7 LIMS2 ATP13A1 SV2A CREB3L3 EXD3 GSTK1 WDR1 GNG3 CYLC1 RHOG LOX MX2 HMGN1 KLC1 RPAP1 DCUN1D1 TRIM11 MAZ BNIP3 ATP5PB PEX5L IFNAR2 JCHAIN LEF1 PLA2G2A MLF2 SPINK4 SNRPB ACTR1A CD74 EMILIN2 RTP4 MAST1 DRAP1 NFATC4 CWC25 SORD

Column: pone.0161946.s004.xlsx-Filtered_Gene_List-15-Unnamed_6
Genes (37): RBM3 PSMB1 SLC38A12 IARS2 HMGCR NFAT5 RACK1 UCK1 ZMYM2 MGST3 GAPDH TCAP CD81 PSMC1 UBD CHRNE PNPLA6 NIBAN1 PGLS AP3M1 DTNB TNFRSF11A PCBP2 NDFIP2 PSMC3 PFKL RFX5 GGT7 NAALADL1 PAG1 IFRD2 LYZ RPS4X MRPL28 ARL6IP1 LMO2 ASIC3

Column: pone.0161946.s004.xlsx-Filtered_Gene_List-15-S2_Table_Complete_listing_of_all_Bayesian_z-scored_genes_in_MAA_infected_host
Genes (58): DLX2 SDCCAG8 GSTM3 CCDC85B DYNLT1 CD1B RNF145 ME1 PRKCE UHRF2 SBSPON ENC1 TFAP2A PEG3 GPM6B FMO3 RCAN2 CCDC141 LOXL1 SCG3 EIF5A SPI1 GDAP1 EPHA4 TSPAN33 ABCC9 STXBP1 DPYS TNIK MAP6 ANKRD11 AGT VSNL1 NFASC CNTN1 SPARC TNPO1 HNRNPR CTXN1 SCG2 SLC1A2 ADGRL3 DNAJC6 NEFL NUCLEOLIN GPR27 VCAM1 ITPR1 CTPS2 EIF2AK1 CR2 DGAT2 SHF DDIT4L SPINK1 CSPG5 BGN TNFRSF11A

Column: pone.0161946.s004.xlsx-Filtered_Gene_List-15-Unnamed_16
Genes (10): UBE2L6 VSTM2L MAP1A KDELR3 RPL27A RPL19 PI3 TNFRSF11A ATP6V1B1 S100A9

Column: pone.0161946.s004.xlsx-Filtered_Gene_List-15-Unnamed_21
Genes (172): SFN ZFP36L2 MYL11 LAT SUSD2 LEF1 MAPK10 GABRA1 APCDD1 TIFA EEF1A2 YWHAE ZNF70 GPRASP2 BLOC1S1 CLDN2 CAPN13 OTULIN CNOT11 TMX4 CHCHD7 GSTK1 BEX4 POLR2C FEZ1 JCHAIN GABRA4 EMB FDX2 CNTN1 MAPK1 ADRA1A ELP3 ZNF664 PRMT5 IER3 KMT5A LAMP2 GNPAT GPC2 OTOS HNRNPDL SBF1 SPTBN1 MBP CRYAB SPG21 PLA2G7 BCL9L SULT1A1 PCSK1N TNIK MAP7 GOLGA7 LCAT KLK10 GGT7 SYNGR1 CREB3L3 MSX1 CXCL16 C1QB MEF2C DPYSL5 SLC25A36 SLC27A2 PRRX1 GCGR FOS CHRNE TTC3 SOX5 CHCHD6 CTSB SYDE1 TLN2 PTPA TSR1 MPO MGP MTTP APOC3 DBN1 ADGRG1 ANKRD11 NAAA PRSS23 GGA2 LCLAT1 NOTCH1 ZNF239 RUVBL2 GZMH STAT6 UCHL1 CRTC3 S100A9 CRYGC HSD11B2 HMOX2 NTRK2 TSC2 IGIP WIPI1 PLXNA3 NUCB1 SMAD1 MFGE8 CES2 RFX7 ID1 FGB NCBP1 PPP2R1B COCH EIF4E2 BMP5 SLC1A4 AP1M2 EPB41L3 CCR3 GNB2 ACAP2 CST7 SLC7A8 PARN CXCL11 DNAJC15 WASHC1 METRNL CCL11 CELF4 MAN2A1 VAMP2 BCL2 UBD LGALS9 ALDOC SLC44A4 TAGLN3 PEG3 TNFRSF18 OST4 FARSB HEBP2 PXDN STX1A EHF AKIP1 SRSF6 C3 NR2F1 DNMT1 ENTPD8 ATP5MC1 SPART CALML4 CALR DNAJC21 ZNF575 MAP3K11 MYLK STXBP2 GATB ADGRL3 GDAP1 GSDMB HNRNPA3 WDR82 RASSF1 RAB3B CHRND

Column: pone.0161946.s004.xlsx-Filtered_Gene_List-15-Unnamed_26
Genes (183): B4GALNT2 SCNN1G CXCL6 PRRX1 AP1M1 SLC4A2 TEP1 SLC39A8 CNTFR STXBP1 CALCRL CR2 NBR1 APRT NCOR1 ACE2 IL1B ST3GAL6 NHERF1 ABCG2 AIF1L MYOM2 GNG3 DPT UNC45A DYNLT2B S100A10 PLIN3 LINGO1 STX18 SERTAD3 TRIM71 ADAMDEC1 CEPT1 LAMA5 PARP14 CYLC1 MYH11 GGCT UBE4B GABRD FABP2 ARID3B ANKRD49 CIDEB KRT18 LRRC41 ESRRA RAB25 CAMK2A UBD AHDC1 TNRC18 ATP6V0D2 TNF ABCG8 CPLX2 UHRF1 SLC13A2 DPP4 UCP3 CASP9 CEACAM1 STMN3 CDK14 TNFRSF11A RCC2 CDH2 CXCL8 SMU1 CAPG CYB5R2 CHRNE TMEM200C RGS9 ELOVL4 LYZ MAP1LC3A GJB1 ERRFI1 TMEM86B TRPM8 ARHGAP29 MCUR1 ARHGAP10 SIX2 VSTM2L SYP SNCG TCEA2 LARS2 NPLOC4 PARD3 PLAUR HSPB8 AGER CTSL PGA3 LMX1A NPNT EFHC1 ZNF331 IL32 IGFBP3 GINM1 GABRA5 NID1 IL1A ELAC1 ABCC4 NEO1 FILIP1L CD244 FBXO25 TNN PHYKPL TGFB2 HSD3B1 TNP2 SERTAD4 DHRS12 SYT7 CXCL11 SULT1C4 TSPAN1 LAPTM4B SLC2A1 ACTG2 DGKH ST8SIA3 MMP11 AGAP3 KCNIP2 NFATC1 ANXA8L1 EIF3L ZNF696 ARMCX3 SH3GL3 DRC8 SCARB2 ZBTB24 FGFRL1 LTB NHLH2 COL1A1 RIGI GNG11 RTN1 GZMH SRD5A1 MARVELD3 FABP7 P2RY1 FZD7 ITGA4 SH2D2A AUP1 HDGFL2 CDKL5 AIF1 TERF2IP MRGPRF TNFRSF12A MAD2L1 ST14 FST SLC1A3 NUMBL ORAI2 PGPEP1 B4GALT7 GPR162 MAF CHCHD7 PRKCH GDPD5 RAB6B MEST CXCL13 LGI2 GSTM1 NTRK2

Column: pone.0161946.s008.xlsx-Pathway_Gene_Bayesian_Scores-2-S6_Table_Mechanistic_genes_for_all_pathways_in_the_MAA_infected_host_condition
Caption: not taking into consideration any network structure relationships. For the pathway analysis, S5 and **S6**  List of all mechanistic genes (DBGGA |zscore| ≥ 2.24) found for all pathways for the MAA infected host condition.(XLSX)  Click here for additional data file
Genes (1117): GNL3L RASGRP2 PRKAR1A RASGRF1 CNOT6L IL5 NFYA SLC25A6 ITGA2B EIF4E SOD1 DRD2 SMAP2 PLCE1 COX4I1 NOP10 ARHGEF1 EHD2 NRAS KYAT3 ADIPOR1 KMT5A MPO PC PKM MARCKS PRKCA NMNAT2 IL7 MET RAMP2 ABCC10 LCP2 BEST2 VPS4A CAMK2A OXA1L GCK CSNK1G3 MSH2 NDUFS8 LTBR LTA4H HIF1A CAMKK1 RHOA ARAP2 GHR MYL11 SUOX DGAT2 PF4 INPP4A FBXO5 GSN CD37 LIPF MTMR6 ATIC MAPK14 RAMP3 GCDH KNG1 IFNAR1 POLR3A PNPT1 TRAF6 PSMB4 SOAT1 TAF9B TYROBP GNGT1 FSHR PLA2G2A F13A1 PSPH GSK3B TEC ADPGK AKT3 SNAP25 IL1RAP PIK3R2 NUDT21 CYB5R2 EIF3E SEPHS2 PSMA6 RALBP1 TBPL1 BCL2 FZD4 INSR DCTN4 CPE FBXL3 RRM1 SEMA3C PRKAR1B WNT10B C3 APC TRPM6 OXTR RAD51B NDUFS4 ADCY1 CCND2 NUP93 ACP5 UGP2 PDCD6IP CELA2A F10 MRC2 AP4M1 EIF4G2 ALPI DGKZ NXT2 CERK AGAP3 ACTB PTDSS2 TNFSF12 DHX38 HTR6 VAMP4 CNOT2 ASH1L RAB4A CCR3 MYBPC3 MMP7 CDC6 RPS7 P4HA3 B4GALT7 LPAR4 SFRP5 TLN2 ABCC5 PIP5K1A ARHGEF6 SCP2 RAD23A KDR SEMA6D TK1 TK2 CCR9 HSD3B1 IL13 AP1S2 CFD HERC2 SLC26A6 AKT1 TCF7L1 PGR AURKA NFYC POLR3D CYP26B1 EZR GDF6 LY96 ENAH NSF YBX3 TSHR SETD2 NHEJ1 SFRP2 DRD1 HMOX2 KHK POMGNT1 IKBKG RPS3A COL3A1 CHRNB4 SORT1 SDHC CA9 DDB2 EIF3B RPLP2 UBA3 SLC4A2 DVL2 LSS INHBB VCP ATP6V0E1 TPI1 NFASC CLDN2 CYP4F2 UBE2E3 ELOC STMN1 CA6 CES2 PRPS2 SRSF2 SRSF9 FARSA PDGFB PPP1CC CORO1A PLA2G4B MCEE SYVN1 ATP2A2 FGF1 KIR3DL1 DCTN2 MEF2C GMPR FTH1 PLXNA2 GNA11 CTNNBL1 IMMP2L UQCR10 EPB41L1 ISYNA1 HSP90B1 KCNN2 ZAP70 TFDP1 L3HYPDH XPO1 SEC24A CCL2 ASPA PIK3C2G CCL5 NDUFA6 MC4R CLTA CNOT8 FMO3 RPP14 IMMP1L SNRPB TRHR RPS2 ABCD3 PMM2 RAC3 SLC19A1 PTDSS1 CLDN16 BCAR1 ACSL5 ATP5F1D NDUFA9 WARS2 PRKACB SMAD2 SFRP1 ABI2 PRKAB1 ATP5F1B IRF9 RPL29 ELK4 RPS16 NEFL LAMB2 RPP30 RPL14 MYL6B PPP2R5E ATP1B2 RPS11 SLC1A6 RACK1 MAPKAPK3 DNAJC6 PLCB3 AMFR NDST1 CASP7 HEATR1 ARG1 IGF1R BTRC ARHGAP5 PAX6 CPT2 ARSA MAP2K1 IL10 SOS1 UGDH UBE2H ITGB5 CUL1 TBL1XR1 GNGT2 GABRA4 CCKBR CALM1 XDH NFATC3 GPR37 HLA-DOA SHISA5 DERL1 PTPN5 UBE2N HSPG2 ACACA FMO1 OPLAH RBKS RAB31 GLRB RPL9 RGS9 TNFRSF11A GALNT11 PTGES SOCS2 TLR2 SPCS2 PPID UNC5C STX7 PFN1 IL1B GM2A ATP6V1E1 SYK CASP9 SUCLG1 CHSY1 HHIP ZYX PRSS2 IL18RAP PCK2 ABCB4 ARAP3 DHDDS SDC4 PLA2G15 UBE2E2 PLCD1 CHST7 EDA PCBP1 PRNP GSTA4 SLC1A5 VARS1 GUCA1B FUT8 NDUFB8 PPP1R12A MAP3K20 HRAS ERBB4 RGN CNOT3 CCL11 GTF2A2 SF3B3 PIP4K2A TAF15 ADH6 NDUFB9 NDUFB2 CD2AP P2RY14 RPS14 SEC61A2 RNPS1 SRC GGA1 ZMAT2 CD55 MAPK9 H2BC21 GGT7 SRP68 ROBO1 UPF1 NUDT2 NOS2 PTK2B UQCR11 TAF7 NEO1 CLDN1 NDUFA13 MAP2K2 CREB3L3 IVD DES SLC17A5 NUP133 ARHGEF12 GCGR TRPV1 FCGR3A ATP6V0D2 IFNG RAB5A EDC4 SIPA1 GSTM1 CD81 ASMT CLTB CTSC ACTG1 COL6A6 GSR RAC2 UBA2 POLE3 TFG PLCB1 TYK2 TUBA1A PPARD PIK3CA SREBF1 GADD45G COX7A1 IL4 ADRA2B DYNC1LI1 P2RY6 TXNDC5 IL2RA NDUFA10 CTNNB1 MBD4 FLNA PPP3CC DPM2 EPAS1 PABPC1 MUS81 TCF7L2 MAN1C1 ENOPH1 NFATC1 GABRA3 DUSP14 IQGAP3 NAT10 SOAT2 BTK ACTC1 RHEB NPY2R CLCA2 GJA1 CCNB1 NOL6 FGF10 NAGLU DLL1 CDK6 NDUFA11 AP2B1 SLC24A1 PRKCG FANCL GTF2A1 HSPA8 PARD3 TLR4 KIR2DL5A MDM4 GRK4 PRKCZ CD38 BMP5 AQP4 ABCB6 RNASEH2C SRSF10 GTF2F2 EPHA5 MYH10 TNN ACSS1 UBE3A RPL4 DCTN6 PARK7 PDE9A ITPKB TFAM EIF4B CLDN4 SEC61G KCNK2 JAK1 PLCG1 PSMD1 AMACR COX7A2 PIGU VCAM1 IL21R PDHA1 ENTPD8 PYGB RPL37A MAGI2 HNMT PDE6A NDUFAB1 CYP51A1 PLA2G10 MCM7 DBF4 FCF1 PIP5K1C TAF9 SMN1 PSAP SPRY2 STK11 ADRB2 DIS3 CAMK2D APEX1 SMS LEF1 PEX11G INS DNMT3A PLOD3 MPG WNT6 ACP6 RPL27 CYBA IL17RB RASGRP1 B3GALT2 RIPK1 S100G AMD1 RIOK2 PLA2G4A ATF2 CLTC CCR4 LPCAT1 MC2R PTGS2 TFRC MAGI1 PRKX HMGB1 SV2A CFL2 UBA1 ADIPOQ TNFRSF19 SERPING1 RBMX DDX39B RAB22A VAMP2 CLDN5 DHRS9 CREBBP UQCRC1 UBE3C DDIT4 UBE2R2 PDSS1 MSMO1 RPL7A CCNA2 GYPC HPRT1 SART1 GCLM GNAI3 COL2A1 RBX1 NDUFS2 MCM5 QDPR EPHA4 ERCC6 GNAQ PDE6C IMPA2 ORC6 ID3 CHMP5 AGRP PTK2 LMAN2 TUBB6 CDO1 RAB11FIP5 CDK4 ABCB8 CEBPA PPP3R1 PABPC4 CXCR2 HNRNPU CNTFR ACOX1 TLR3 PAN2 RPN2 ARPC5L SRSF6 ATG12 VWF PSD3 RAB3B SOCS3 PLA2G12A CCNH CD5 ATP5MC2 CHPF FLT3 BAX NR4A1 PRICKLE1 ARPC2 TAF2 CNR1 PSMB5 YWHAE MYL2 ITGB2 HNRNPC E2F4 IFNGR2 LRP2 DNTT CHRNA1 HGS MAP3K3 INPP1 KLHL13 PPP3CA CD72 CADM3 REC8 CAT PDE6G AICDA PIGQ SLC4A1 RHOD CXCL13 PFN2 PIK3C3 AACS DNAJC10 FCGR1A BMP4 SF3B5 GSTA5 MAP3K14 DDX5 RPS12 SEC13 CANX ANAPC1 PSENEN SSH1 STRADA ARHGAP10 SNAI1 MACROH2A1 NTRK2 EGFR GLG1 APP HSD17B12 HACL1 GLS PDK1 H3-3B HSPA9 NME3 MYLK2 CACNA1B FMO5 SULT1A1 MAN2B1 PAK1 PABPC1L MGLL NR3C2 PRKCD MOCS3 GSS TNFRSF1B RHOQ PDE2A TPM2 COL11A1 ATF4 ELMO1 TNF NDUFB11 GNB1 CDK1 FES PXN CLDN7 ALDH4A1 PIK3R1 TRIM37 H2AZ2 MAP2K4 CNOT9 CA5B PSMD14 IL17A CALML5 POMP RXRG SNRPB2 CMPK1 IL12A ARHGDIB CCL24 APH1A CNTN1 CALR GMPR2 CD164 RPE RFNG CDC42 CAMK2B NEDD4L ADCY2 MARCO IRF7 PCK1 WASF1 MYLK HPD TGFBR1 PHAX SETD1A DAG1 SUMF1 STX1A PAK3 DGUOK FLT1 ADRB1 RNASEH1 TYR ATP6V0A2 CD59 PLA2G1B NMD3 P2RY2 MARCKSL1 DVL3 UGT1A6 LEPR CYB5R1 C4A GRB2 UBE2L6 SRGAP3 NTF4 GPR35 RAC1 ADCY5 SESN2 DHRS4 CD9 SEMA5A MAP3K8 HNRNPM GLB1 PLA2G7 NOTCH1 SH3GLB1 NCF4 OLR1 EXOSC2 DNASE2 RAB9A PRKDC MRC1 MYH14 EIF4A3 NGF UPP2 CYP11A1 IL18 MAPKAPK5 ADIPOR2 RCVRN ACTN1 KCNMA1 BPGM PGD PLCB4 THOC5 DDX46 DGKH AGRN CDH3 KPNB1 KCNJ2 MAPK8 MAP3K1 POLR1D DPYSL5 MAP3K11 DKK2 DNAJB11 SELENOS DLG1 IRF3 SAE1 PPIF EEF1A2 PRKCSH CTPS2 C2 ESAM ALDOC P4HB PFKFB3 PRPH GNAI1 SEC31A C4BPB A2M STATH BMP7 LSM4 P2RX5 MMP2 PSD PRKCE JUP GTF2E1 SEC63 SLC7A8 CBL PRMT5 F12 EIF4E2 FECH VEGFB MGST3 ALAS2 TGFB2 LAT PAIP1 RPL6 ABL1 MTTP THBS2 PPP2CB NUP153 TNFRSF12A PI4K2A PPARG CHEK1 PTPN6 CD58 CYP1B1 CACNB2 CDC20 ISY1 FGB INPP4B RGS3 CUL4A STX2 NUP35 RPS9 YWHAB PLK1 FGF11 RHOBTB1 SLC37A4 ST8SIA1 SEC61B ADCY4 NUP107 PGA5 TFPI STAT3 IL4R FBXW11 TNNC1 DIAPH1 GNG3 ENO1 PSME2 RXRB RDH11 GNAO1 ACTN3 AGPAT2 IFNAR2 MTREX KAT2B PPARA AP3S1 LSP1 PDE6H GAST SSR2 IFNLR1 LHCGR PLRG1 RPS27A AXIN1 FRAT2 PIN1 CCND3 DHX8 CHRNB1 XPA RPL13A ACVR1 LALBA PHPT1 SMAD4 CSNK2B NME6 GPLD1 ANGPT1 DET1 ERCC8 ALCAM ITPR1 MCM2 E2F1 TCOF1 AKR1B1 ADCY9 TJP2 RYR3 SLC8A3 PIGP F2 RABEP1 IL11RA FUT9 UPP1 EEF1A1 PDE8B ATP6V0C LDHA MAP3K2 NME7 RPS6KA2 GP5 ACOX3 RPS26 FCAR IFIH1 ATP2A1 CDKN1B HNRNPA3 STK3 G6PD WASF2 FZD7 NCEH1 UBQLN4 RAP1B SMG1 CA12 PAK5 TRAF2 ZNF274 MLST8 IKBKB ITGB1 BDH2 CCR5 CACNA1G RAPGEF3 EIF4G1 NEFM COL5A3 RPL8 SLCO1B3 NTN4 PRKCI PPP2CA PABPN1 EIF2AK1 OXSM PIM1 SNRNP40 MAT2A EIF3I CDK5 DAD1 NECTIN1 CPT1C ZIC2 TAP1 AKR1D1 DNAJA2 ATP5MC3 CBLC STX10 RNF125 CTSD AFDN HGSNAT UBE2I CHMP7 AXIN2 GGPS1 BIRC2 UROC1 ABCC9 PEMT H2AX PPP2R5C POLA2 YWHAZ WNT7A GXYLT2 EPB41L3 ATP6V1A CD1B CHRNG FYN WNT9A RPN1 FDPS RUNX1 SHANK2 SERPINA5 PSMD12 GNA12 LCK ITPR2 ALDH1L1 VTA1 OCRL PEX16 LSM1 AGPAT3 FH RPL18 AGTR2 SULT1E1 MAPK1 MAPK13 RIPK2 ALAD PDPK1 CD14 DAXX NUP160 ATP5PB SFRP4 CYP19A1 CXCL9 MANBA MCM3 NAA38 DAB2 AP4S1 IBSP SEC23A AGMAT AKT2 RPL10 ITGB3 RPLP1 SOCS1 PREX1 RBM25 PEX19 VPS4B C1QC RPS13 GSTM3 DAPP1 ALDH7A1 FOS VDAC3 B2M XBP1 IL6 MACROH2A2 STX3 RNF5 IMPDH1 SRSF1 CH25H MAPK3 NOS3 MAT1A
